Paper: PMC13544893
Gene lists read by software from the paper's tables and supplementary files (Rummagene). Names were converted to human gene symbols, whatever the organism studied; row order is not kept.

Column: v1.xml-Table_2-Gene
Genes (6): DEPDC5, KCNH2, KCNQ1, RYR2, SCN1A, SCN5A
